Paper: PMC11500175
Gene lists read by software from the paper's tables and supplementary files (Rummagene). Names were converted to human gene symbols, whatever the organism studied; row order is not kept.

Column: 41598_2024_76911_MOESM1_ESM.docx-2-Gene
Genes (8): GAPDH, IL17A, MITF, MMP9, TNFRSF11A, TNFRSF11B, TNFSF11, TRAF6
